Paper: PMC2412854
Source: Rummagene, which extracts columns of genes from supplementary tables. Genes are given as human symbols even where the study used another organism, and not in the table's order.

Column: 1479-5876-6-23.nxml--Gene_Symbol
Caption: might be relevant in immunotherapy trials, was heterogeneous within diagnostic categories (Tables 3 and **4**)  Differential expression of potential immunotherapy target genes in STS samplesGene SymbolCTAG2CTAGE5MAGEA9MAGED1MAGED2MAGED4MAGEF1MAGEH1PRAME
Genes (18): CCND2, CSNK1A1, CSNK2B, CTBP1, DVL3, FZD1, JUN, PPP2CB, PPP3CB, PRKACB, RAC1, RHOA, RHOB, SFRP2, SFRP4, SKP1, TBL1XR1, WNT5A

Column: 1479-5876-6-23.nxml--Unnamed_0
Genes (9): CTAG2, MAGEA9, MAGED1, MAGED2, MAGED4, MAGEF1, MAGEH1, MIA2, PRAME
